Paper: PMC12695664
Source: Rummagene, which extracts columns of genes from supplementary tables. Genes are given as human symbols even where the study used another organism, and not in the table's order.

Column: 41588_2025_2410_MOESM4_ESM.xlsx-ST2-Unnamed_7
Genes (309): ACAP1, ACO2, ACTL9, ADCY7, ADM2, AFF1, AGO2, AKAP11, AKIRIN2, ANKRD33B, ANP32E, AP5Z1, APOBR, ARID5B, ATG16L1, ATG16L2, ATP1A1, B3GNT2, BACH2, BAZ2B, BCL11B, BEND3, BHLHE40, BORCS5, BTN3A2, C12orf42, C12orf76, C1QTNF12, C1QTNF6, C1QTNF9, C1orf116, C6orf118, CA12, CADM1, CAMK4, CAMSAP2, CAMTA2, CAPZB, CARMIL1, CBLB, CCDC195, CCDC81, CCDC88B, CCR1, CD200R1, CD226, CD247, CD36, CD44, CD69, CEP57, CEP76, CFL2, CHD7, CHRNA9, CLEC16A, CLK1, CLNK, CMTM6, CORO6, COX6A2, CPAMD8, CPNE2, CREBBP, CTCF, CTLA4, CX3CR1, DCTN2, DDX6, DEMA1, DET1, DIO1, DMRTA2, DNASE1L3, EIF2B2, ELK3, ELMO1, ELP6, EPM2AIP1, EPS8L3, ETS1, FADS1, FAM133B, FAM149A, FAM180B, FAP, FBXO11, FGD2, FGF8, FGGY, FKBP5, FLT3, FOXA2, FOXK2, FOXN3, FOXO1, FOXP1, FRY, FYN, GALK1, GAPVD1, GATA3, GATA4, GIPC2, GLIS3, GNA12, GPBP1, GPR160, H1-5, HABP4, HELZ2, HIPK4, HIVEP2, HORMAD2, HSPB9, ID2, IFNE, IFNG, IFNGR2, IGF2BP2, IGFBP5, IHH, IKZF2, IKZF3, IL12RB2, IL15, IL21, IL21R, IL2RA, IL7R, ILDR1, INSR, IRF4, IRF5, IRF8, ITGB8, ITK, ITPK1, JAK1, JAZF1, JUND, KCTD5, KLF3, KLF4, KLF5, KLF6, KLLN, KPNA4, KRTAP19-8, LEF1, LGALS8, LGR4, LMAN1, LMNB1, LPP, LRRC43, LRRN4, MACIR, MAF, MB21D2, MBIP, MEIS1, MFSD2A, MKLN1, MRPL39, MRTFB, MTF1, MYB, MYC, MYO1G, NEK6, NEURL3, NFATC1, NFIA, NFKB1, NFKBIZ, NINJ2, NKX2-3, NMT2, NOP58, NR3C1, NR3C2, NRG1, NTRK1, PANX1, PDE8B, PGM2L1, PHRF1, PIK3R5, PKN3, PLA2G3, PLCG2, PLEKHA1, PLGRKT, PMP22, POU5F1B, PPIF, PPP2R1B, PPP4R3B, PRAG1, PRDX6, PREX1, PRSS55, PSMD14, PTPN11, PTPN12, PTPRC, PTTG1, RAB20, RAD51B, RAPGEF3, RASGRP1, RASGRP3, RBPJ, RGL3, RNASET2, RNF141, RNF19A, RREB1, RSBN1, RUNX3, S1PR1, S1PR4, SARAF, SASH1, SATB1, SBNO2, SCAF1, SEPTIN2, SERTAD2, SESN1, SH2B3, SIK3, SKAP2, SLC12A2, SLC18B1, SLC25A20, SLC25A37, SLC29A3, SLC43A3, SLC45A1, SLC7A10, SMIM10L3, SNX5, SOX4, SOX9, SP3, SPATA45, SS18, ST3GAL6, STAT1, STH, STING1, SYNGR1, SYT13, TAGAP, TBX2, TBX21, TBX3, TBXAS1, TCF7, TEFM, TG, TGFB2, TICAM1, TIMMDC1, TIMP4, TM4SF4, TM9SF2, TMEM86B, TNFAIP3, TNFRSF11A, TNFRSF11B, TNFRSF14, TNFSF15, TNPO1, TPO, TPPP, TRAF1, TRAT1, TRIB2, TSHB, TSHR, TTLL6, TYK2, UBASH3A, UBASH3B, UBE2E3, UMPS, USP25, USP47, UTP23, UTS2B, VAV3, VEGFA, VEGFC, VPS13D, WNT2B, WNT4, XCL2, ZAN, ZAP70, ZBTB10, ZCRB1, ZEB2, ZFP36L2, ZNF429, ZNF438, ZNF592

Column: 41588_2025_2410_MOESM4_ESM.xlsx-ST5-Unnamed_7
Genes (59): AADAT, ABCC6, AGBL2, ARHGAP10, BDNF, BRD3OS, CA8, CAPZB, CCND2, CCNT2, CDKN2C, CGA, CHD2, CLP1, DET1, DGKB, DIO1, DIO2, DIO3, FGF7, GLIS3, GRK5, GSTM1, H2AC12, HLA-C, HNRNPA1L3, ID4, IGFBP5, ISL1, ITPK1, KPNA2, LHX3, MBIP, MC4R, MCHR2, MRPS14, MTUS1, NEK6, NFIA, NKX2-3, P2RY2, PDE10A, PDE8B, POFUT3, PRKD1, RAB29, SLC17A4, SLC39A8, SPDYE5, SULT1A1, TBX20, TG, TPO, TRHR, TTC19, TTR, VEGFA, ZNF462, ZSCAN9

Column: 41588_2025_2410_MOESM4_ESM.xlsx-ST6-Unnamed_7
Genes (290): A3GALT2, ACP1, ADCY6, ADSL, AFAP1L2, AKR1A1, AKT1, ANKRD55, ANXA5, ANXA9, B3GALT5, B4GALNT3, BACH2, BAHD1, BCL2, BCL2L11, BDKRB2, BICC1, BMP4, BMP8A, BOK, BORCS5, BZW2, C12orf43, C13orf46, C1orf116, C20orf203, C6orf118, CABP7, CADM1, CAPZB, CASZ1, CCND2, CD320, CD36, CD69, CDC37, CDKN2C, CELSR1, CEP112, CEP120, CEP350, CGA, CGNL1, CHGB, CHRM4, CHRNA9, CITED2, CLCNKB, CMIP, CREBBP, CRTC3, CTLA4, CYBRD1, CYP51A1, DAPK2, DCLK2, DENND6A, DET1, DIO2, DLEU7, DOCK9, DPH6, DPT, DRG1, DUSP10, EBF4, ELK3, ERBB3, ERG, ETS1, EXOC3L2, FAM171A1, FAM178B, FANCE, FAP, FBXL19, FCRL3, FGF10, FGF7, FGFR2, FOXA2, FOXK2, FOXQ1, FRS2, FRY, GATA2, GATA3, GINS2, GJA1, GNAS, GNG7, HES1, HIKESHI, HIVEP1, HIVEP2, HLA-C, HMGA2, HMGN4, HNRNPA1L3, HSP90B1, ICE2, IGF1, IGF1R, IGF2, IGF2BP2, IGFBP3, IGFBP5, IGIP, IKZF2, INCA1, INSR, IP6K3, IPO9, IRF9, IRS1, ITPK1, JADE1, JUND, KCTD5, KDELR3, KDF1, KDR, KIAA1217, KLHL8, KLLN, KMT2A, KRT8, LIFR, LIN9, LMAN1, LPP, LRP8, LSMEM2, MAF, MAL2, MAP2K6, MAX, MBIP, MECOM, MON2, MRTFB, MSH2, MSRA, MTX2, MUC15, MYC, MYCBPAP, MYCN, NAP1L5, NDUFA13, NEIL2, NEMP2, NFIA, NHEJ1, NKX2-3, NOSTRIN, NR3C1, NR3C2, NRF1, NSF, NUDT1, OCLN, OPRL1, OR2B8, OR4B1, P2RY2, PANX1, PARD3, PCMTD1, PDE7A, PDE8B, PHRF1, PIP4K2A, PITPNM3, PLA2R1, PLB1, PLEKHM1, POFUT3, POLG2, POLR3F, PPARGC1A, PPP2R1B, PPP2R5A, PRAG1, PRKCZ, PRL, PRMT7, PRR23C, PSRC1, PTP4A1, PTPN11, PTPRC, PTPRS, RAB20, RAB3C, RAD51B, RAPGEF3, RARB, RBM17, RERE, RFLNA, RHEB, RHOU, RIF1, RNASET2, RNF144B, RNMT, RRAS, RSBN1, RSBN1L, RTKN2, RTN4, RYR2, SASH1, SCNN1B, SDCCAG8, SEBOX, SERF1A, SGIP1, SH2B1, SH2B3, SH2D4A, SH3D19, SLC25A15, SLC25A37, SLC2A12, SLC43A3, SLC75A1, SLC9A2, SLC9A5, SLC9C2, SMAD6, SMCR8, SMOC2, SOX9, SP3, SPATA13, SPATA6, SPMIP5, SPON1, SPRY2, SSR1, STARD13, SUFU, SULF1, SYT13, TBX2, TBX3, TECR, TESMIN, TFF2, TG, TGFB2, THADA, TIMP4, TLR3, TM4SF4, TMEM160, TMEM39A, TMEM45B, TMEM64, TMEM86B, TNFRSF1A, TPO, TPPP, TRHR, TRIM2, TRIM71, TSHR, TSHZ3, UBE2E3, UBR3, ULK3, VAV3, VEGFA, VEGFC, WIPI2, WNT4, ZBTB10, ZC3H7A, ZNF281, ZNF429, ZNF503, ZNF521, ZNF543, ZNF608, ZNF652, ZNF709, ZNF800

Column: 41588_2025_2410_MOESM4_ESM.xlsx-ST7-Unnamed_8; 41588_2025_2410_MOESM4_ESM.xlsx-ST10-Unnamed_3
Genes (340): ACAP1, ACO2, ACTL9, ADCY7, ADM2, AFAP1L2, AFF1, AGO2, AKAP11, AKIRIN2, ANKRD33B, ANP32E, AP5Z1, APOBR, ARID5B, ATG16L1, ATG16L2, ATP1A1, B3GNT2, BACH2, BAZ2B, BCL11B, BEND3, BHLHE40, BORCS5, BTN3A2, BZW2, C12orf42, C12orf76, C13orf46, C1QTNF12, C1QTNF6, C1QTNF9, C1orf116, C20orf203, C6orf118, CA12, CADM1, CAMK4, CAMSAP2, CAMTA2, CAPZB, CARMIL1, CBLB, CCDC195, CCDC81, CCDC88B, CCND2, CCR1, CD200R1, CD226, CD247, CD36, CD44, CD69, CEP57, CEP76, CFL2, CHD7, CHRNA9, CITED2, CLCNKB, CLEC16A, CLK1, CLNK, CMTM6, CORO6, COX6A2, CPAMD8, CPNE2, CREBBP, CTCF, CTLA4, CX3CR1, DCTN2, DDX6, DEMA1, DET1, DIO1, DMRTA2, DNASE1L3, DPH6, DTNB, EBF4, EIF2B2, ELK3, ELMO1, ELP6, EPM2AIP1, EPS8L3, ERG, ETS1, FADS1, FAM133B, FAM149A, FAM180B, FAP, FBXO11, FGD2, FGF10, FGF8, FGGY, FKBP5, FLT3, FOXA2, FOXK2, FOXN3, FOXO1, FOXP1, FRY, FYN, GALK1, GAPVD1, GATA3, GATA4, GIPC2, GLIS3, GNA12, GPBP1, GPR160, H1-5, HABP4, HELZ2, HIPK4, HIVEP1, HIVEP2, HORMAD2, HSPB9, ID2, IFNE, IFNG, IFNGR2, IGF1R, IGF2BP2, IGFBP5, IHH, IKZF2, IKZF3, IL12RB2, IL15, IL21, IL21R, IL2RA, IL7R, ILDR1, INSR, IRF4, IRF5, IRF8, ITGB8, ITK, ITPK1, JAK1, JAZF1, JUND, KCTD5, KDR, KIAA1217, KLF3, KLF4, KLF5, KLF6, KLLN, KPNA4, KRTAP19-8, LEF1, LGALS8, LGR4, LIFR, LMAN1, LMNB1, LPP, LRRC43, LRRN4, MACIR, MAF, MB21D2, MBIP, MEIS1, MFSD2A, MKLN1, MRPL39, MRTFB, MTF1, MTX2, MYB, MYC, MYCN, MYO1G, NEK6, NEURL3, NFATC1, NFIA, NFKB1, NFKBIZ, NINJ2, NKX2-3, NMT2, NOP58, NOSTRIN, NR3C1, NR3C2, NRG1, NTRK1, PANX1, PDE8B, PGM2L1, PHRF1, PIK3R5, PKN3, PLA2G3, PLCG2, PLEKHA1, PLGRKT, PMP22, POLG2, POU5F1B, PPIF, PPP2R1B, PPP4R3B, PRAG1, PRDX6, PREX1, PRSS55, PSMD14, PTP4A1, PTPN11, PTPN12, PTPRC, PTTG1, RAB20, RAD51B, RAPGEF3, RASGRP1, RASGRP3, RBPJ, RGL3, RIF1, RNASET2, RNF141, RNF144B, RNF19A, RREB1, RSBN1, RUNX3, S1PR1, S1PR4, SARAF, SASH1, SATB1, SBNO2, SCAF1, SEPTIN2, SERTAD2, SESN1, SH2B3, SIK3, SKAP2, SLC12A2, SLC18B1, SLC25A20, SLC25A37, SLC29A3, SLC43A3, SLC45A1, SLC75A1, SLC7A10, SMIM10L3, SNX5, SOX4, SOX9, SP3, SPATA45, SPATA6, SPRY2, SS18, ST3GAL6, STAT1, STH, STING1, SYNGR1, SYT13, TAGAP, TBX2, TBX21, TBX3, TBXAS1, TCF7, TECR, TEFM, TG, TGFB2, TICAM1, TIMMDC1, TIMP4, TM4SF4, TM9SF2, TMEM160, TMEM86B, TNFAIP3, TNFRSF11A, TNFRSF11B, TNFRSF14, TNFRSF1A, TNFSF15, TNPO1, TPO, TPPP, TRAF1, TRAT1, TRIB2, TSHB, TSHR, TTLL6, TYK2, UBASH3A, UBASH3B, UBE2E3, UMPS, USP25, USP47, UTP23, UTS2B, VAV3, VEGFA, VEGFC, VPS13D, WNT2B, WNT4, XCL2, ZAN, ZAP70, ZBTB10, ZCRB1, ZEB2, ZFP36L2, ZNF429, ZNF438, ZNF543, ZNF592

Column: 41588_2025_2410_MOESM4_ESM.xlsx-ST9-Unnamed_2
Genes (172): ACTL9, AFAP1L2, AKIRIN2, ANP32E, ATG16L1, ATG16L2, BTN3A2, BZW2, C12orf76, C13orf46, C1orf116, C20orf203, CA12, CADM1, CAMTA2, CARMIL1, CCDC195, CCDC81, CCND2, CCR1, CD200R1, CD36, CFL2, CITED2, CLCNKB, CLEC16A, CLK1, CMTM6, CORO6, COX6A2, CPAMD8, CPNE2, CREBBP, DCTN2, DDX6, DEMA1, DET1, DIO1, DMRTA2, DNASE1L3, DPH6, DTNB, EBF4, EIF2B2, ELK3, ELP6, ERG, FAM133B, FBXO11, FGF10, FGF8, FGGY, FOXK2, FOXN3, FRY, GATA3, GIPC2, GLIS3, GPBP1, GPR160, HABP4, HELZ2, HIPK4, HIVEP2, IFNGR2, IGF1R, IGF2BP2, IHH, IKZF2, IKZF3, IL15, IL21R, IRF8, ITGB8, JAZF1, KCTD5, KDR, KIAA1217, KLF3, KLF5, KLF6, KPNA4, KRTAP19-8, LEF1, LGR4, LIFR, LMAN1, LMNB1, LRRC43, MEIS1, MFSD2A, MKLN1, MRPL39, MRTFB, MTX2, MYCN, MYO1G, NEURL3, NFIA, NFKBIZ, NINJ2, NOP58, NOSTRIN, PGM2L1, PLCG2, PMP22, POLG2, PPIF, PPP2R1B, PRDX6, PTP4A1, PTPRC, PTTG1, RAPGEF3, RASGRP3, RIF1, RNF141, RNF19A, RREB1, S1PR4, SARAF, SATB1, SERTAD2, SKAP2, SLC12A2, SLC18B1, SLC25A20, SLC29A3, SLC43A3, SLC45A1, SLC75A1, SLC7A10, SMIM10L3, SOX9, SP3, SPATA45, SPATA6, SPRY2, SS18, STING1, SYT13, TAGAP, TBX2, TBX3, TBXAS1, TECR, TEFM, TM4SF4, TMEM160, TNFAIP3, TNFRSF11A, TNFRSF1A, TNFSF15, TRAF1, TSHB, TTLL6, UBASH3B, UBE2E3, UMPS, USP47, UTP23, UTS2B, VPS13D, WNT4, XCL2, ZBTB10, ZCRB1, ZEB2, ZNF429, ZNF438, ZNF543, ZNF592

Column: 41588_2025_2410_MOESM4_ESM.xlsx-ST12-Unnamed_1
Genes (90): ADA, ARTN, AXIN1, CASP8, CCL11, CCL13, CCL19, CCL2, CCL20, CCL23, CCL25, CCL28, CCL3, CCL4, CCL7, CCL8, CD244, CD274, CD40, CD5, CD6, CDCP1, CSF1, CST5, CX3CL1, CXCL1, CXCL10, CXCL11, CXCL5, CXCL6, CXCL9, DNER, EIF4EBP1, FGF19, FGF21, FGF23, FGF5, FLT3LG, GDNF, HGF, IFNG, IL10, IL10RA, IL10RB, IL12B, IL13, IL15RA, IL17A, IL17C, IL18, IL18R1, IL1A, IL2, IL20, IL20RA, IL22RA1, IL24, IL2RB, IL33, IL4, IL5, IL6, IL7, KITLG, LIF, LIFR, LTA, MMP1, MMP10, NGF, NRTN, NTF3, OSM, PLAU, S100A12, SIRT2, SLAMF1, STAMBP, SULT1A1, TGFA, TGFB1, TNF, TNFRSF11B, TNFRSF9, TNFSF10, TNFSF11, TNFSF12, TNFSF14, TSLP, VEGFA

Column: 41588_2025_2410_MOESM4_ESM.xlsx-ST13-Unnamed_6
Genes (59): ACYP1, ADCY7, AGRP, ANP32E, ATAD5, C1QTNF12, C1QTNF6, CCDC88B, CD226, CENPT, CFAP36, CX3CR1, DNASE1L3, DPEP2, GSDMB, H2BC13, HIVEP1, HLA-DQA1, HLA-DQB1, IFIH1, IKZF3, INPP5D, IRF7, KANSL1, KCTD19, LINC02210-CRHR1, LRRC36, MAPT, MLH3, MYO1G, NEB, NFKBIZ, NSL1, PANX1, PARD6A, PCSK7, PLA2G3, PLEKHA1, PNPT1, PTPN22, RARS2, S1PR4, SCNN1A, SESN1, SH2B3, SH2D2A, SMIM33, SPAG1, SPATA6, SPPL2C, STH, TCHP, TEFM, TMEM86B, TNFRSF14, TSHR, TSNAXIP1, TYK2, USP47

Column: 41588_2025_2410_MOESM4_ESM.xlsx-ST14-Unnamed_1; 41588_2025_2410_MOESM4_ESM.xlsx-ST14-Unnamed_2
Genes (418): ACAP1, ACAP3, ADAM19, ADD1, AFF1, AGAP2, AGFG2, AGO2, AKNA, AKT2, ALS2CL, ANKRD52, AP2A1, AP2A2, AP4B1, APOBEC3H, ARAP1, ARHGAP31, ARHGAP45, ARHGAP9, ARID5A, ARID5B, ARRB2, ATF3, ATG16L2, ATP5F1D, ATP5IF1, ATXN2, ATXN2L, BACH2, BAD, BANK1, BATF3, BCL2L14, BHLHE40, BLK, BRD2, BTLA, C1QA, C1QB, C1QC, CAMK4, CAMTA2, CARD11, CASP8, CBL, CBLB, CBX7, CCDC88B, CCL22, CCM2, CCND2, CCNL2, CCR4, CCR6, CCR9, CD19, CD2, CD226, CD247, CD28, CD3D, CD3E, CD3G, CD4, CD44, CD69, CD80, CD86, CDC37, CDC42, CDK4, CDK6, CDKN1A, CEBPG, CFLAR, CHD4, CHD7, CIITA, CLEC2D, CLEC9A, CLK1, CMIP, CNP, COL9A2, CREBBP, CRLF3, CRTAM, CRYBG1, CSF1, CSNK1D, CSRNP1, CTLA4, CXCL16, CXCR5, CXCR6, CYFIP2, CYLD, CYTH4, DDB2, DDIT3, DEF6, DENND1A, DGKA, DNAJB1, DNASE1L3, DNM2, DNMT3A, DOCK10, DPP4, DUSP16, DUSP2, EDARADD, EDEM1, EIF5A, ELF1, ELMO1, ENO3, ENSA, EP300, EPSTI1, ERBB2, ETS1, ETV3, FCHSD2, FERMT3, FGD2, FKBP5, FKBP8, FLI1, FLT3, FLT3LG, FOS, FOXJ1, FOXN3, FOXO1, FOXP1, FSTL3, FYN, GADD45A, GATA3, GBF1, GIT2, GNA15, GPR18, GPR183, GPSM3, GPX1, GRAMD2B, GRB2, H2AX, HAVCR2, HDAC7, HIPK1, HIPK2, HIVEP2, HLA-DOA, HLA-DQA1, HLA-DQB1, HSP90AB1, HSPA8, HSPG2, HTT, ICAM1, ICAM2, ICOS, ID2, IFI30, IFITM1, IFNA1, IFNA21, IFNA5, IFNA6, IFNA7, IFNA8, IFNAR1, IFNAR2, IFNG, IGF1R, IKZF2, IKZF4, IL10, IL12RB1, IL12RB2, IL15, IL15RA, IL18, IL2, IL21, IL21R, IL23A, IL23R, IL26, IL27, IL27RA, IL2RA, IL2RB, IL4I1, IL4R, IL7R, INPP4B, INPP5B, INPP5D, INSR, IP6K2, IRF3, IRF4, IRF5, IRF7, IRF8, ISG15, ITGA4, ITGAX, ITK, ITPR1, JAK1, JAK2, JAK3, KIF21B, KLF6, KLRB1, KMT2A, KMT5A, LAG3, LAT, LDLRAD4, LEF1, LGMN, LIME1, LPP, LSM4, LY75, MACF1, MADD, MAF, MAP3K1, MAP4K2, MARCHF3, MARK2, MED1, MEF2D, METTL25B, MIB2, MINK1, MLXIP, MOV10, MYB, MYO1F, MYO1G, NANS, NCR1, NF1, NFATC1, NFKB1, NFKBIE, NFKBIZ, NIBAN3, NLRC5, NR3C1, PAG1, PAN2, PAN3, PCSK7, PDCD1LG2, PDE4A, PDE4C, PFKFB3, PFN1, PIK3IP1, PIK3R5, PITPNM2, PLCG2, PLEKHO1, POLR2A, PPP6R1, PREX1, PRKCQ, PRKCZ, PRKD2, PRX, PSMA5, PSMB10, PSMB6, PSMB7, PSMB8, PSMB9, PSMC4, PTAFR, PTEN, PTGIR, PTMS, PTPN11, PTPN2, PTPN22, PTPN23, PTPRC, PTPRJ, R3HDM2, RAB5B, RAB8B, RAC1, RAC2, RAD52, RANBP10, RANGAP1, RAPGEF3, RARA, RASGRP1, RBPJ, RC3H1, RCAN3, RCSD1, REL, RERE, RHOA, RHOF, RHOH, RILPL2, RIN3, RNF135, RNF157, RNF19A, RREB1, RSBN1, RUNX3, SATB1, SBNO2, SDF4, SESN1, SF1, SH2B1, SH2B3, SH2D2A, SIGIRR, SIK3, SKAP1, SLA, SLC1A5, SLC25A38, SMAP2, SMARCA4, SMARCC1, SMARCC2, SMC4, SOCS1, SON, SPATA13, SPI1, SRRM2, STAB2, STAT1, STAT2, STAT3, STAT4, STAT5A, STAT5B, STAT6, STING1, STK11, SUMO1, SYTL3, TANK, TAP1, TAP2, TAPBPL, TBC1D5, TBX21, TBXA2R, TCF3, TCF7, TG, THADA, THRA, TIAM1, TLR3, TMOD1, TNFAIP3, TNFRSF11A, TNFRSF13C, TNFRSF14, TNFRSF18, TNFRSF1A, TNFRSF1B, TNFRSF4, TNFRSF9, TNFSF11, TNFSF4, TNFSF8, TOB2, TP53, TRAF1, TRAT1, TRIM14, TRIM59, TSHR, TSPAN33, TTC21A, TUBA4A, TYK2, UBASH3A, UCP2, UNC13D, VAV1, VAV3, VDR, WNK1, XCL1, XCL2, XCR1, XRCC6, ZAP70, ZBTB17, ZBTB46, ZC3H12A, ZEB1, ZER1, ZFP36L2, ZMIZ2

Column: 41588_2025_2410_MOESM4_ESM.xlsx-ST15-Unnamed_1
Genes (341): ACAP1, ADCY7, ADCY9, AFAP1L2, AFF1, AGO2, AKIRIN2, ALDH2, AMPD1, ANKRD13A, ANKRD33B, ANP32E, ARHGAP9, ARID5B, ARIH2, ARMC2, ASCC2, ASXL2, ATAD5, ATP1A1, B3GNT2, BACH2, BCL11B, BEND3, BHLHE40, BTN3A2, BZW2, C12orf42, C16orf86, C1QTNF6, C2orf92, C4BPB, CA12, CADM1, CALCOCO2, CAMK4, CAMSAP2, CAMTA2, CARD11, CARMIL1, CBLB, CCBE1, CCDC50, CCND2, CCR3, CD226, CD247, CD302, CD36, CD44, CDK6, CEBPA, CERS6, CFAP36, CITED2, CLCNKA, CLEC12B, CLEC16A, CLNK, CMIP, CMTM7, CNPPD1, COMMD7, CORO6, CSDC2, CTLA4, CX3CR1, DAGLB, DCLRE1B, DENND6B, DIO1, DLEU7, DMRTA2, DNAJB1, DNAJC18, DOCK10, DPH6, DUSP16, DUSP22, EBF4, EDARADD, EIF2B1, EIF3H, ELMO1, ERG, ERI1, ETS1, FADS2, FAM117B, FAM167A, FAM171A1, FAM177A1, FAP, FGD2, FGF10, FGGY, FKBP5, FLT3, FOXA2, FOXK1, FOXK2, FOXN2, FOXN3, FOXP1, FRY, FUBP1, FYN, GATA3, GLIS3, GPBP1, GPR160, GPR18, GRK4, GSDMB, GSTM3, H3-3B, HABP4, HAUS8, HAVCR2, HBS1L, HELZ2, HIKESHI, HIPK2, HIVEP1, HIVEP2, HOXD8, ID2, IFNE, IGF1R, IGF2BP2, IKZF2, IL15, IL21, IL21R, IL7R, INO80D, INPP5B, INPP5D, INSR, IQCB1, IQCN, IRF3, IRF5, IRF7, IRF8, ISG20, ITGAD, ITGB8, ITPK1, JAK1, JAZF1, KALRN, KANSL1, KCNIP2, KCTD5, KDR, KIAA1217, KLF4, KLF6, KLHL5, LEF1, LGSN, LIFR, LIMK2, LIN7C, LMNB1, LPP, LRRFIP2, LRRN4, LTA4H, MB21D2, MEIS1, MIER1, MKLN1, MLH3, MLXIP, MRE11, MRPL39, MSRA, MTCH2, MYC, MYCL, MYCN, MYO1G, NBEAL2, NBL1, NCAPH, NFATC1, NFIA, NFILZ, NFKB1, NFKBIZ, NINJ2, NKX2-1, NKX2-3, NLRC5, NMB, NR3C1, NR3C2, NRG1, PAM, PARN, PDE10A, PDE8B, PGM2L1, PHF20L1, PHLDB1, PIGN, PIK3R5, PKN3, PLEKHA1, PLEKHH2, PLGRKT, PMP22, POGLUT1, PPIL3, PPP1R14B, PPP2R1B, PRDX6, PREX1, PRX, PTEN, PTPN12, PTPN2, PTPRC, PXK, RAB20, RAB2A, RAB5C, RASA3, RASGRP1, RASGRP3, RBM17, RBPJ, RERE, RGL3, RHOH, RIF1, RMP64, RNASET2, RNF141, RNF144B, RREB1, RUNX3, S1PR1, S1PR4, SAE1, SANBR, SARAF, SASH1, SATB1, SAXO6, SBNO2, SCNN1A, SDF4, SEPTIN2, SERTAD2, SESN3, SGMS1, SH2B3, SH2D2A, SKAP2, SLC12A2, SLC18B1, SLC25A15, SLC25A37, SLC29A3, SLC48A1, SLC68A1, SMC4, SNX5, SOX4, SOX9, SP3, SPAG1, SPATA13, SPATA45, SPRY2, SS18, ST3GAL6, STARD10, STARD13, STAT4, SULT1A1, SYNGR1, SYT13, TAGAP, TAGLN, TANK, TBKBP1, TBX2, TBX3, TCF7, TGFB2, TGFBR1, TIAM1, TICAM1, TIMM10, TIMP4, TLR3, TM4SF4, TMEM50B, TMEM86B, TNFAIP3, TNFRSF11B, TNFRSF14, TNFRSF1B, TNFSF11, TNFSF8, TNP1, TNPO1, TPO, TPPP, TRAF1, TRAT1, TRIB2, TRIP6, TRMO, TYK2, UBASH3A, UBASH3B, UBE2E3, USP25, USP47, VAV3, VEGFA, VEGFC, WNT2B, WNT4, WWOX, XCL1, ZBED8, ZBTB10, ZCRB1, ZEB2, ZFP36L1, ZKSCAN4, ZMIZ1, ZNF429, ZNF438, ZNF460

Column: 41588_2025_2410_MOESM4_ESM.xlsx-ST16-Unnamed_1
Genes (222): ACAP1, ACO2, ACTRT3, ADCY7, ADCY9, ADSS1, AKT1, ANKRD13A, ANKRD36, ANKRD36B, ARIH2, ARL17A, ASXL2, ATAD5, ATG13, ATP5IF1, ATP6V0A2, ATP6V0D1, B3GNT2, BAZ2B, C16orf86, C1QTNF4, C1orf116, C2orf69, C2orf92, C6orf163, CADM1, CBY1, CCDC102A, CCDC71, CCDC88B, CCR9, CD5, CFLAR, CNTROB, COMMD2, CORO6, CPT1C, CRHR1, CRLF3, CTSS, DALRD3, DDX17, DDX55, DDX6, DEFB134, DEMA1, DENND6B, DNAJC8, DOK6, DRD4, DUS2, DUSP16, EDC4, EIF2B1, EIF2B2, ELP6, FADS1, FAHD2B, FAM220A, FAM227A, FBXO42, FCHO2, FCRL3, FEM1A, FHOD1, FOXA2, FOXK1, FUBP1, FUT2, GALK1, GAPVD1, GATA3, GIGYF1, GIT1, GLIS3, GNAI1, GPR137B, GPX1, GSDMB, GTPBP1, HOATZ, HOXA5, HOXA7, HRAS, HSD11B2, HSPB9, IGF2BP2, IHO1, IKZF2, IL12RB2, IL15, INPP5B, IQCN, IRF3, IRF7, ITPK1, JOSD1, KCTD19, KCTD5, KLF12, LIMK2, LIPH, LRRC36, LRRC37A, LRRC37A2, LRRFIP2, MAIP1, MAMSTR, MAPT, MEI1, MFSD6, MTF1, MYBPC3, NCKIPSD, NEK6, NEK9, NFE2L3, NHEJ1, NIF3L1, NKX2-3, NPEPPS, NR3C2, NTN5, P4HTM, PAM, PCSK7, PDE10A, PDE8B, PIP4K2C, PKN3, PLA2G15, PLEKHM1, PLXNB2, POLR3H, PPARG, PPHLN1, PPIL3, PPP1R14B, PPP2R1B, PRAG1, PRSS27, PSMC3, PSMD5, PTPN12, PTPN2, PXK, RAB14, RAB20, RAB2A, RAB5B, RAC1, RANBP10, RAPSN, RASGRP1, RERE, RETREG2, RILPL1, RNASET2, RNF185, RNF19A, RSBN1L, SBF1, SCAP, SDF4, SELENOM, SFI1, SGF29, SIVA1, SLC18B1, SLC25A37, SLC35G5, SLC43A3, SLC48A1, SLC5A2, SLC9C2, SNRPC, SNX1, SSH2, STX17, SULT1A2, SUMO1, SUOX, SYNGR1, TATDN3, TEDC1, TEF, TGFB2, TICAM1, TIMP4, TM4SF4, TMED2, TMEM121, TMEM131, TMEM258, TMEM86B, TNFRSF18, TOMM22, TP53I13, TPO, TRAF1, TRIM47, TRIM59, TTLL6, TULP1, TYK2, UBAC2, UBASH3B, UQCR10, VAV3, VEGFC, VPS37C, WDR6, WNT2B, WWTR1, ZBED3, ZBTB42, ZC2HC1C, ZCRB1, ZDHHC1, ZNF292, ZNF843

Column: 41588_2025_2410_MOESM4_ESM.xlsx-ST16-Unnamed_2
Genes (223): ACAP1, ACO2, ACTRT3, ADCY7, ADCY9, ADSS1, AKT1, ANKRD13A, ANKRD36, ANKRD36B, ARIH2, ARL17A, ASXL2, ATAD5, ATG13, ATP5IF1, ATP6V0A2, ATP6V0D1, B3GNT2, BAZ2B, C16orf86, C1QTNF4, C1orf116, C2orf69, C2orf92, C6orf163, CADM1, CBY1, CCDC102A, CCDC71, CCDC88B, CCR9, CD5, CFLAR, CNTROB, COMMD2, CORO6, CPT1C, CRHR1, CRLF3, CTSS, DALRD3, DDX17, DDX55, DDX6, DEFB134, DEMA1, DENND6B, DNAJC8, DOK6, DRD4, DUS2, DUSP16, EDC4, EIF2B1, EIF2B2, ELP6, FADS1, FAHD2B, FAM220A, FAM227A, FBXO42, FCHO2, FCRL3, FEM1A, FHOD1, FOXA2, FOXK1, FUBP1, FUT2, GALK1, GAPVD1, GATA3, GIGYF1, GIT1, GLIS3, GNAI1, GPR137B, GPX1, GSDMB, GTPBP1, HOATZ, HOXA5, HOXA7, HRAS, HSD11B2, HSPB9, IGF2BP2, IHO1, IKZF2, IL12RB2, IL15, INPP5B, IQCN, IRF3, IRF7, ITPK1, JOSD1, KCTD19, KCTD5, KLF12, LIMK2, LIPH, LRRC36, LRRC37A, LRRC37A2, LRRFIP2, MAIP1, MAMSTR, MAPT, MEI1, MFSD6, MTF1, MYBPC3, NBL1, NCKIPSD, NEK6, NEK9, NFE2L3, NHEJ1, NIF3L1, NKX2-3, NPEPPS, NR3C2, NTN5, P4HTM, PAM, PCSK7, PDE10A, PDE8B, PIP4K2C, PKN3, PLA2G15, PLEKHM1, PLXNB2, POLR3H, PPARG, PPHLN1, PPIL3, PPP1R14B, PPP2R1B, PRAG1, PRSS27, PSMC3, PSMD5, PTPN12, PTPN2, PXK, RAB14, RAB20, RAB2A, RAB5B, RAC1, RANBP10, RAPSN, RASGRP1, RERE, RETREG2, RILPL1, RNASET2, RNF185, RNF19A, RSBN1L, SBF1, SCAP, SDF4, SELENOM, SFI1, SGF29, SIVA1, SLC18B1, SLC25A37, SLC35G5, SLC43A3, SLC48A1, SLC5A2, SLC9C2, SNRPC, SNX1, SSH2, STX17, SULT1A2, SUMO1, SUOX, SYNGR1, TATDN3, TEDC1, TEF, TGFB2, TICAM1, TIMP4, TM4SF4, TMED2, TMEM121, TMEM131, TMEM258, TMEM86B, TNFRSF18, TOMM22, TP53I13, TPO, TRAF1, TRIM47, TRIM59, TTLL6, TULP1, TYK2, UBAC2, UBASH3B, UQCR10, VAV3, VEGFC, VPS37C, WDR6, WNT2B, WWTR1, ZBED3, ZBTB42, ZC2HC1C, ZCRB1, ZDHHC1, ZNF292, ZNF843

Column: 41588_2025_2410_MOESM4_ESM.xlsx-ST17-Unnamed_3
Genes (255): ACAP1, ADCY7, ADCY9, AFF1, AGO2, AKT1, ANKRD13A, ANP32E, ARHGAP9, ARID5B, ARIH2, ASXL2, ATAD5, ATP5IF1, B3GNT2, BACH2, BCL11B, BHLHE40, BLK, C16orf86, C1QA, C1QB, C1QC, C1QTNF6, C2orf92, CADM1, CAMK4, CAMTA2, CARD11, CBLB, CCDC88B, CCND2, CCR9, CD19, CD226, CD247, CD3D, CD3E, CD3G, CD4, CD44, CDK6, CDKN1A, CFAP36, CFLAR, CHD7, CIITA, CMIP, CORO6, CRLF3, CTLA4, CX3CR1, DCLRE1B, DEF6, DENND6B, DIO1, DNAJB1, DNASE1L3, DOCK10, DUSP16, EDARADD, EIF2B1, ELMO1, ETS1, FERMT3, FGD2, FGF10, FKBP5, FLI1, FLT3, FOXA2, FOXK1, FOXN3, FOXP1, FUBP1, FYN, GATA3, GLIS3, GPR18, GPX1, GSDMB, HAVCR2, HIPK2, HIVEP1, HIVEP2, HLA-DQA1, HLA-DQB1, HRAS, ICOS, ID2, IFIH1, IFNAR1, IFNAR2, IFNG, IGF1R, IGF2BP2, IKZF2, IKZF3, IL10, IL12RB2, IL15, IL21, IL21R, IL23R, IL2RA, IL2RB, IL7R, INPP5B, INPP5D, INSR, IQCN, IRF3, IRF5, IRF7, IRF8, ITK, ITPK1, JAK1, JAK3, KANSL1, KCTD19, KCTD5, KLF6, LAT, LEF1, LIMK2, LPP, LRRC36, LRRFIP2, MAPT, MLH3, MLXIP, MRE11, MYC, MYO1G, NBL1, NFATC1, NFKB1, NFKBIZ, NHEJ1, NKX2-1, NKX2-3, NLRC5, NR3C1, NR3C2, PAM, PCSK7, PDE10A, PDE8B, PIK3R5, PKN3, PLEKHA1, PMP22, PPARG, PPIL3, PPP1R14B, PPP2R1B, PREX1, PRX, PSMB8, PSMB9, PTEN, PTPN12, PTPN2, PTPN22, PTPRC, PXK, RAB20, RAB2A, RAB5B, RAC1, RAC2, RANBP10, RAPSN, RASGRP1, RBPJ, RC3H1, REL, RERE, RHOH, RNASET2, RNF19A, RREB1, RUNX3, S1PR4, SATB1, SBNO2, SCNN1A, SDF4, SESN1, SH2B3, SH2D2A, SIK3, SLC18B1, SLC25A37, SLC29A3, SLC48A1, SMC4, SOCS1, SPAG1, SPATA13, SPI1, STAT1, STAT2, STAT3, STAT4, STAT5B, STAT6, STING1, SUMO1, SYNGR1, TANK, TAP1, TAP2, TBX2, TBX21, TCF3, TCF7, TG, TGFB2, THRA, TIAM1, TICAM1, TIMP4, TLR3, TM4SF4, TMEM86B, TNFAIP3, TNFRSF11A, TNFRSF13C, TNFRSF14, TNFRSF18, TNFRSF1B, TNFRSF4, TNFRSF9, TNFSF11, TNFSF8, TP53, TPO, TRAF1, TRAT1, TRIM59, TSHR, TYK2, UBAC2, UBASH3A, UBASH3B, UNC13D, USP47, VAV3, VEGFC, WNT2B, XCL1, ZAP70, ZCRB1

Column: 41588_2025_2410_MOESM4_ESM.xlsx-ST19-Supplementary_Table_19_Exome-sequencing_gene_based_burden_analysis_of_prioritized_hypothyroidism_genes; 41588_2025_2410_MOESM4_ESM.xlsx-ST19-Unnamed_1
Genes (15): ADCY9, ARHGAP9, CBLB, FGF10, IFIH1, IKZF2, MYO1G, NFATC1, PAM, SH2B3, TG, TIAM1, TSHR, TYK2, ZAP70
